Paper: PMC5765289
Gene lists read by software from the paper's tables and supplementary files (Rummagene). Names were converted to human gene symbols, whatever the organism studied; row order is not kept.

Column: CAS-109-103-s001.docx-2-Gene_symbol
Caption: ATL and HTLV‐1 infected cell lines used in this study are listed in Table **S1**  Click here for additional data file
Genes (61): ACTR1A, ACTR2, AMPH, APOBEC3G, ARHGDIA, ARHGEF6, ARPC3, BET1L, BLM, CALM1, CAPZA2, CCR5, CDH1, CDKN1A, CHMP4A, CHUK, CTNNA1, DNM1, EDEM1, EIF2AK3, EPS15, FURIN, GADD45A, GRB2, HDAC1, HGS, HMGB2, IFNB1, IPO7, KIF1B, KIF3C, KPNA4, KPNB1, MAN1B1, NXF3, PIP5K1C, PLEKHA8, PRKRA, PSEN1, PSME1, RAB29, RAB5A, RAB9A, RRM1, SLC9A6, SNF8, SPPL2C, STX1B, TDP1, TNPO2, TRIM5, VAMP1, VPS11, VPS18, VPS26A, VPS29, VPS35, VPS41, VPS45, WASF2, XRCC5

Column: CAS-109-103-s001.docx-2-Gene_symbol_1
Caption: ATL and HTLV‐1 infected cell lines used in this study are listed in Table **S1**  Click here for additional data file
Genes (62): AP1B1, AP2A1, AP3B1, AP4E1, BIN1, CCNT1, CD4, CSE1L, CXCR4, DCTN4, DNAJB6, EEA1, EPHB2, EPN2, EZR, FLNA, FLNB, GPLD1, HIP1, HSF1, HSP90AB1, HSPA4, HSPE1, IL10, IL18, IL6, IRF1, IRF2, ITGA1, ITSN2, KLC1, LITAF, MGMT, PBRM1, PIK3R5, PLEKHA3, PPP1CA, RAB1A, RAB2A, RAB3B, RAB4A, RAD51, RELA, RELB, RHOA, SAR1A, SH3GLB1, SMARCB1, SNAP91, STX11, STX6, STXBP6, SYK, SYNJ1, TLN1, TMED7, TSG101, UBE2K, VAMP3, VCL, WIPF1, WWP2

Column: CAS-109-103-s001.docx-2-Gene_symbol_2
Caption: ATL and HTLV‐1 infected cell lines used in this study are listed in Table **S1**  Click here for additional data file
Genes (62): AP1G1, AP4S1, APC, ATM, ATRX, BRCA1, CAV1, CDKN1B, CFL2, DCTN1, DNM2, EDF1, GCNT1, GOLGA2, GOLGA4, GOLGA5, GOSR1, GOSR2, HSF2, HSPA14, HSPA4L, IDUA, IFT57, IKBKG, ITCH, KPNA1, KPNA5, LIMK1, LYN, MAP3K3, MSN, MYO5A, NEDD9, NF1, NF2, NSF, NUP50, NXF1, PACSIN1, PARD3, PPP2R5A, PRKDC, PSMD5, PTK2B, PTPN23, PYHIN1, RANBP2, SELL, STAT6, TICAM1, TLR3, TLR4, TLR7, TLR9, TRAF3, TRAF6, UBE2D1, USO1, VAMP2, WRN, XRCC1, XRCC4

Column: CAS-109-103-s001.docx-2-Gene_symbol_3
Caption: ATL and HTLV‐1 infected cell lines used in this study are listed in Table **S1**  Click here for additional data file
Genes (59): ADAR, ADCY10, ARF1, ARF6, ARHGDIB, ARHGEF1, ATR, AXIN1, B4GALT1, BLK, CDC42, CDKN1C, CDKN2A, CHEK2, CMAS, CSK, DCC, DLG1, DPAGT1, DUSP1, EP300, FYN, GSR, GUSB, IRF4, JAK1, JAK2, MAN2C1, MAPK9, MYO6, NUTF2, OGT, PAK1IP1, PARD6A, PDCD6IP, PDPK1, PIK3CB, PIK3CD, PLCG1, PLK1, PPP1R15A, PRKACA, PRKCA, PTPN3, RASA2, RGS19, ROCK2, RPS6KA5, RPS6KA6, SHC1, SOCS1, SOS1, STAT3, STAT4, STAT5A, TAGAP, TNK2, TP53, UBR1
